Gene lists read by software from the paper's tables and supplementary files (Rummagene). Names were converted to human gene symbols, whatever the organism studied; row order is not kept.

Genes (6): GAPDH IL6 KIF26B NSUN2 STUB1 YBX1
Column: 13045_2025_1749_MOESM1_ESM.docx-3-Gene

Paper: PMC12720454
